Source: Rummagene, which extracts columns of genes from supplementary tables. Genes are given as human symbols even where the study used another organism, and not in the table's order.

Genes (7): GLS SLC7A5 SLC38A2 SLC25A22 SLC7A11 ASNS SLC1A5
Column: v1.xml-Table_1-Target

Paper: PMC13505111
